Source: Rummagene, which extracts columns of genes from supplementary tables. Genes are given as human symbols even where the study used another organism, and not in the table's order.

Genes (8): CD1C, F12, GPR17, F10, F9, F7, F8, F11
Column: MBT2-14-444-s001.docx-2-Primers_1
Caption: expressed in E. coli. Through the analysis of conversion for the substrate (2‐HAP; Table **S1**)  Table S1 . Bioconversion of 2‐HAP by the recombinant strains. Table S2 . Influences of metal ions on the activity of RhADH. Table S3 . Oligonucleotides used in this study. Fig. S1 . Amino acid sequence analysis of RhADH using ESPript tool and conserved domains tool in NCBI. Fig. S2 . Homologous modeling of RhADH. Three‐dimensional model was constructed based on the template structure of R. ruber ADH‐A (PDB ID: 6ffx.1), and the structure was prepared using the program PyMOL (DeLano Scientific). Fig. S3 . SDS‐PAGE analysis of purified RhADH. SDS‐PAGE analysis of the recombinant strains, E. coli BL21 (DE3)/pGEX‐4T‐1‐rhadh, after IPTG induction for 6 h. Gel was stained with 0.05% Coomassie Blue R‐250: lane M, molecular weight markers; lane 1, recombinant E. coli BL21/pGEX‐4T‐1‐rhadh without IPTG introduction; lane 2, recombinant E. coli BL21/pGEX‐4T‐1‐rhadh with IPTG introduction. lane 3, purified RhADH with a molecular mass of 60 kDa. Fig. S4 . HPLC spectrum of the bioconversion mixture based on the presence of RhADH. a: Standard of 2‐HAP, (R)‐PED, and (S)‐PED; b: Bioconversion system without the addition of RhADH; c: Bioconversion system with RhADH. Fig. S5 . The influences of temperature and pH on the activity of RhADH. (a) Screening of the optimal temperature for the assay of RhADH activity. (b) Temperature tolerance of RhADH. (c) Screening of the optimal pH for the assay of RhADH activity. (d) pH tolerance of RhADH. The relative activity of RhADH at each optimal temperature and pH for the reduction reactions was defined as 100%. Fig. S6 . SDS‐PAGE analysis of purified CpFDH. SDS‐PAGE analysis of the recombinant strains, E. coli BL21(DE3)/pet28a‐cpfdh, after IPTG induction for 6 h. Gel was stained with 0.05% Coomassie Blue R‐250: lane M, molecular weight markers; lane 1, recombinant E. coli BL21(DE3)/pet28a‐cpfdh without IPTG introduction; lane 2, recombinant E. coli BL21(DE3)/pet28a‐cpfdh with IPTG introduction. lane 3, purified RhADH with a molecular mass of 40 kDa. Fig. S7 . 1H NMR, and 13C NMR spectra of the ethyl (R)‐2‐hydroxy‐4‐phenylbutyrate. 1H NMR (400 MHz, 25°C, CDCl3), 13C NMR (150 MHz, 25°C, CDCl3)  Click here for additional data file

Paper: PMC7936284
